Paper: PMC13607381
Gene lists read by software from the paper's tables and supplementary files (Rummagene). Names were converted to human gene symbols, whatever the organism studied; row order is not kept.

Column: v1.xml-Table_1-Gene
Genes (6): CXCL8 CXCR1 CXCR2 IL6 ITGB2 SELL
